Paper: PMC13563039
Source: Rummagene, which extracts columns of genes from supplementary tables. Genes are given as human symbols even where the study used another organism, and not in the table's order.

Column: v1.xml-Table_3-Unnamed_0
Genes (5): ATP5PF, F3, F5, F2, F7
